Gene lists read by software from the paper's tables and supplementary files (Rummagene). Names were converted to human gene symbols, whatever the organism studied; row order is not kept.

Genes (24): STAT1, JAK1, IFNG, CD274, B2M, HLA-E, JAK2, CANX, PSMB8, IFNGR1, TAPBP, HLA-C, ERAP2, IRF1, HLA-B, HLA-G, ERAP1, HLA-A, TAP1, PSMB10, CALR, IFNGR2, PSMB9, TAP2
Column: ijms-21-05209.nxml--Correlated_Expression
Caption: Atlas (TCGA) data derived from 150 human testicular germ line tumors, as summarized in **Table 3**  Correlation of the MEX-3A-D expression to the expression of selected immune modulatory genesHLA-AHLA-BHLA-CB2MTAP1TAP2TPNCALRCANXERP57ERAP1ERAP2LMP2LMP7LMP10PDL1HLA-EHLA-GIFNGIFNGR1IFNGR2JAK1JAK2STAT1IRF1

Paper: PMC7432607
